Paper: PMC10632324
Gene lists read by software from the paper's tables and supplementary files (Rummagene). Names were converted to human gene symbols, whatever the organism studied; row order is not kept.

Column: 43556_2023_Article_151.nxml--STAT_isoform
Caption: Within the STAT family of transcription factors, comprising six main isoforms (STAT1, STAT2, STAT3, STAT**4**)  Role of STAT isoforms in the development of neuroinflammationSTAT1STAT2STAT3STAT4STAT5STAT6
Genes (5): STAT3, STAT2, STAT1, STAT6, STAT4
